Paper: PMC9355943
Gene lists read by software from the paper's tables and supplementary files (Rummagene). Names were converted to human gene symbols, whatever the organism studied; row order is not kept.

Column: 41598_2022_16754_MOESM2_ESM.xlsx-S2-genes
Caption: analysis. Histopathological scoring was performed by use of the steatosis-inflammation-fibrosis score (SAF score). All **1**  Supplementary Information 2
Genes (1061): S100A10 RAB29 HLA-DPA1 SSR2 UQCC5 PROX1 RPS18 IGFBP7 TOB1 NBEAL1 MPST H2AZ1 APOM RPS3A NOL4L ZNF652 THY1 SUMO2 CFAP20 TIMP3 HDDC2 ADH4 RPS21 RASAL2 TMX2 PBLD RPL5 PTGR1 SLC13A5 SPARC TMSB10 CDH18 SLC25A6 SERPINF2 AZGP1 RPLP1 BCAS3 CRYZL1 ZMYM4 ECHS1 RPS5 RBP5 UGT2B10 APOBEC3C CKLF RPL7 NAP1L1 SNX3 MT1M CLU RBL2 SULT2A1 CCN1 DCXR RPS16 GAMT ZFP36 PPT1 PLCB1 SLC27A4 GTF3A IER2 TOP1 COPS8 RPS20 CALM2 ZNF503 TOMM5 RAB27A B2M NPM1 CCN2 HPR RPS14 NIN RBP4 RSRP1 SLC7A2 TMEM256 RPL18A CXCL8 RNASE6 NHSL2 SLC71A2 MASP2 RPL30 KCNQ5 PRDX4 ALDOB SNRPE COL5A1 HSD17B2 HLA-DQA1 HPN RPS3 HEG1 RPL32 CXCL3 RPL36A NRROS STK4 FGL1 SORD AEBP1 NRN1 PODN KNG1 BTG1 NUSAP1 C8A FOS NFKBIZ SDCBP PON3 RBFOX2 RGS2 NACA2 TNFSF12 C1R HPX SNRPF TMEM220 HSP90AA1 PLPP3 EIF3G ARPC4 RPS27L HLA-G COL6A3 ARHGAP4 MT1E MBNL3 NOL12 SPINT2 RNF111 DCK FETUB RCAN1 PHB1 TIA1 SH3BGRL3 HLA-DRA HSPE1 APOH HIP1 UQCRQ CHCHD10 HSPA8 GSTA1 VTN KDELR2 FOSB PPIC PLPP5 ALDH1A1 COX7A2L OMA1 MAMDC2 RASA1 NAA10 RPL21 FXYD1 TPM4 FKBP2 THAP5 MRPS31 RPS27A PRG4 CYP2C8 MT-CYB PFN1 C8orf82 LEPROT JPT1 RPL26 PSENEN ARMC9 HLA-DQB1 PCK1 TMED10 MIF TIMP1 ADH1B ITIH1 COL1A2 MYL12A KIFC1 SERPINA11 PEBP1 HACD4 APOC1 EGR1 CPS1 PSMC2 GADD45B FN1 SRM RAD21 S100A12 ASPM SLC27A2 ZBTB20 DPYS BAIAP2L1 BLOC1S1 PRR4 NBPF10 HSD17B13 FGG DSTN RPS8 ALDH1B1 ASGR2 SMDT1 NQO2 HLA-DRB5 RPL41 STPG2 ACSM2B RIDA PIP4K2A APOF PRDX6 EGLN2 GNMT F9 IL32 ITM2A SDS RAB5C TMED7 TUBB4B HMGB3 CNPY3 KRTCAP2 CSF2RA RAB4B SDC2 AGT CYP4F3 IGF2BP1 SMURF1 RPS27 C4BPA TAF9 UQCRH PTPRCAP ADH6 RPS25 APCS ADH1A BAAT RNF19B RPS26 SLC2A2 SELENOP CEP55 ACADSB CYP2A7 DBI SMC4 EDF1 REL SOD1 PTPRO RPL13 LTA4H COPS9 MGST1 SLC12A3 CHCHD3 CLDN1 SLCO1B1 UBA52 INSIG1 ADAM28 MAT1A STX16 BOK RPSA2 GAPDH MCRIP2 KMT5B VPS13B FGB SOX4 UQCC3 SELENOW DDX1 ARG1 DYRK1A NAA38 SELENOM PRDX5 RPS9 EYS TPX2 PLEKHA7 RPS12 ORM2 L3MBTL4 MTHFD1L AP2M1 ADGRL2 ALOX5AP CDKN2D CUTA TMSB4X MICOS10 RPS24 SLC27A5 SAMD3 PSMA4 COL1A1 NFKBIA GCHFR CFHR1 FCN1 CKS1B ARHGAP30 TSPAN3 SVEP1 SELENOH SERPINC1 VDAC3 A1BG LRRC8C KIF20B DPT RPS10 ATP5MC3 STUB1 COX8A CCDC18 RPL39 DUSP1 CTDNEP1 PSMD2 CDK1 APOO F5 SH2D1A TDO2 WDR83OS F12 ASGR1 NTHL1 JUNB TNFAIP2 MYDGF CFB HGD IL3RA SPATA13 CD74 OAZ1 KHDRBS2 PSMB10 CENPW SMIM7 ANGPTL3 HMGCS2 PRDX2 RPS2 MT-ND3 CFHR2 SPTSSA NAPRT CDCA8 CD52 CEBPZ GCDH RPSA ZNF90 MRPL57 ORM1 DGAT2 PPP1R16B STIM1 AMBP SOX18 RPS19 C12orf75 EIF1 CFAP36 SSR4 PECAM1 LGALS1 MT-ND4L PPIB ACTB ATF5 GIMAP1 CARD19 NPHP3 EIF3L CREBRF BIRC3 RPL22L1 PHPT1 VPS26A ANXA5 MT-ND2 IGF2 COX6C RPL19 HAAO CFHR3 C8B COX7C MAST2 COL3A1 CHMP1B P4HA2 SCP2 CXCL1 RPL8 ECHDC2 PYM1 RPL34 RPL35 ITPRIPL2 RPL17 USF3 RPL37 CFL1 RBFOX1 CNPY2 EIF6 EIF3E CFI MT-ATP6 RCN1 ANKRD44 GSTT1 CD1E MORF4L1 AOX1 ALDH2 FAU NBPF19 CFAP97 IMMP1L CSDE1 RHOB S100A6 KLF12 TOP2A FUOM COX6A1 C1S EEF1E1 C7 CYP4A11 F2 BCL2L14 CORO1A ZNF655 PSMA6 RPS15A SNRPD2 CLEC11A RPL36AL PLA2G2A CACNA2D3 ABCG1 PPDPF SGO2 HSD11B1 CSMD1 BGN SDR39U1 COX16 KLF6 SGO1 SMIM11 LNPEP RHOT2 ZNF581 MT1HL1 CEBPA RACK1 FGA BTF3 MRPL36 CSTA ATP5PO SERPIND1 RPL37A BCHE TMED9 ACAA1 EMG1 EIF3A RPS7 SPN NDUFA11 RPL23A INTS6L RPL24 SLC38A4 NR4A1 UGT2B15 TCAF1 DST RPL38 ATP6V1F UHRF2 MATR3 KANK3 NSMCE3 AGXT EIF2B5 MT-CO1 RABAC1 HAMP BEX4 LDLR PAH TARDBP SAA4 LY96 CEBPZOS RPL28 PTMA RPL18 GLMP CENPC CENPE MT-ND5 AR CDHR2 AMOTL2 CYP27A1 U2AF1 GPD2 HEXA NCOA1 TREX1 UQCRB GRN TBC1D5 CENPA COMMD6 LSP1 COX17 C5orf34 EIF4B MT2A CCNA2 ARL2 HLA-DMA B4GALT1 BEX3 ACTN4 COA8 IER3 ARL6IP1 PGRMC1 GATM HSP90AB1 PON1 RGS10 EBF1 EEF1B2 RPL6 FAAP20 HDGFL2 ATG101 VAMP2 SMIM26 MAP3K5 PROC FKBP1A MT-ND4 ZFP36L1 HSPA1A SLC47A1 RCN3 RPS23 MT1G EEF1D DAPK1 MZT2B EEF1A1 HSD17B6 TXNIP ATOX1 SLC25A5 C3 CFH KLF13 APOC3 SVBP MAFF IRF9 TMEM131L NACA UGT2B7 PNRC1 NEDD9 SH3PXD2A CDYL RPL29 RAB13 COX14 SLFN5 ANG RPS28 CEBPB FCER1A EIF3F STEAP1B EIF3D LBR CYP2A6 H3-3A PRMT9 RBM7 COMMD3 PRC1 ZNF511 ETFB CNTNAP2 NCOA2 SERPINA6 FABP1 HLA-DPB1 FMC1-LUC7L2 KLRC4-KLRK1 UBC CHURC1 APOB NME1 NRDC TMEM97 ACSL1 HNRNPH3 RSL24D1 RPL22 PLEKHA6 CYP2E1 CYP2B6 AFM DOCK10 SLC22A1 NEDD8 ATP5MG SERPINA1 PCOLCE2 UBE2W RABGAP1L TMPRSS6 TMEM176A PPIA HMGB2 PTEN SDHAF2 ATP5F1A NR0B2 TTC36 RPL31 JAML GNG7 HNRNPC CKAP2L TSPO TAT UTRN ACBD6 CYB5A ADGRE5 BHMT RPL11 RPS13 MYADM LGALS2 PPP2CA KPNA2 BABAM1 SRI RPL23 FTCD HIGD2A GOSR2 IL10RB RPL15 LRBA CDK19 ADGRL4 ATF7 C5 NUP58 BBLN SERPINF1 ADI1 TMEM258 MRPL13 WAPL DPP6 APOA2 CD47 SATB1 TOMM7 LYSET CYP8B1 ARMCX3 GPR183 MLXIPL VCAN ANP32B HP UBE2F KHK LEAP2 ERRFI1 EFCAB3 DNAJB1 ATP5F1E EPHX1 MAP3K20 RBM27 PET100 SLC26A3 EEF2 CLEC10A RPL36 DUT IFNGR1 RPLP2 TWF2 NDUFA13 RGS7 HGFAC DCTPP1 RFK ABRACL RPL4 GPR108 ILF2 VIM UFM1 MIS18BP1 RPS11 AP1S2 NUF2 CCNI NUCKS1 PELO MT1A UBE2C RGN MT-CO2 ZFP91 VKORC1 BLOC1S6 ACAT1 NCAPG FNDC3B AURKB NNMT S100A4 CCNB1 HNRNPA1 HIGD1A MT-CO3 RDH16 EHHADH GDI2 CD1C HACD3 AMBRA1 RASGEF1B SPP2 S100A13 PPP4R3A RPLP0 EMP3 CD3E ITIH2 PFDN5 COTL1 DSE KCNJ8 EIF4A2 GANAB GZMB ANXA2 APOA1 COX6B1 CDKN3 HSPA1B OST4 CHID1 PTTG1 CES1 NGB BTG2 CCNB2 SUCLG2 FMO3 SLC35F6 COG5 ADAMTS17 CD3D LUM DHCR24 COL18A1 TIPE2 SSH2 RPL9 ANTKMT RPL7A CD8A LILRA3 GHR CXCL2 C8G PMF1 CIRBP ITIH3 P4HB HMGB1 C1orf122 MT-ND1 SFMBT2 A1CF CPVL FBXO11 ATP5MC2 FMO5 LSM5 LGALS3 RPL27A THBS2 TTR SERF2 ZFAND3 MPV17L CHCHD2 PSMC5 CDKAL1 PIGS GTSE1 HMMR UXT ME2 MTCH2 UNC119 SRP14 PCOLCE CDC20 SERPING1 SHC1 TCIM LECT2 RPS6 ARLN MST1 MRPL12 LYL1 TMEM14B PC LRRC4C SRPRA ALDH1L1 HLA-C TMED4 FAH HINT1 OOEP SLC27A6 GZMH TTPA PSMA1 ATF3 LPP RPS4X MYO1D CHMP4A CD2 TBCB TRMT112 RPL35A APOE PTP4A2 MKI67 TMT1A TMEM205 TYW3 NPC2 PCNP ADGRF5 TSNAX BUB3 ARID1B TPT1 TMEM176B HRG P3H2 RPL3 COL5A2 RPL10A SNU13 HPD YBX1 SLC22A7 COX4I1 SDC1 HLA-A BRK1 SERPINA5 SPCS1 AKR1C4 CPB2 CST3 RPL27 PLD3 OAZ2 S100A8 TMEM141 TNS2 ATP5MF SRP19 HAO1 TUBA1C LAMP2 CRACR2B NDUFC2 CCDC186 S100A9 AADAC C9 GINS2 JUN SLC38A10 HLA-DMB TIGAR NDUFA9 FXYD6 ASS1 CYP2C9 TFR2 NOP53 PLEKHO2 GSTA2 LILRA2 RPL12 AQP9 ERO1A ARHGAP11B CAT RPL13A CCL5 ARF4 SKP1 APOA5 RPL10 SARAF LYZ GATD3 MTTP BORCS7 NDC80 GGNBP2 MCL1 SDHD PKIB ALDH7A1 SIGIRR HLA-DQB2 MNDA ERV3-1 HLA-DQA2 CENPF ACSM2A COX7B IFITM2 TMA16 REEP5 GC HLA-DRB1 CYP3A5 EIF4A1 TMBIM6 CYP2D6 PPP1R15A COL6A2 COL4A1 TAOK3 NRXN1 FKBP11 RPS29 ATP6V0E1 RPS17 IFITM1 NHS TF TSTD1 COL4A2 SNRPB ALB ACTG1 HLA-B PLOD1 SRSF3 SEC61G TMA7 TMEM150C RARRES2 LDHA SF3B6 MAP3K15 UGT2B4 TNRC6B CD3G CP NAPEPLD GPC5 DDT FLCN H3-3B ZFP36L2 NPDC1 TCF12 C4BPB ENG ISLR JOSD2 C6 RND3 CSNK2B CKS2 ZNF683 RPS15 PLG P3H1 CD8B ALDOA CYB561D2 PSME2 PRAP1 BPTF YARS1 AHSG BUB1 BIRC5 RNH1 PGLYRP2 GSTP1 RAB3C RPL14 MGP MXRA8 AUTS2 CKAP5 NLGN4X MYO1B ACTR2 JUND GPX4

Column: 41598_2022_16754_MOESM2_ESM.xlsx-S7-Unnamed_19
Caption: analysis. Histopathological scoring was performed by use of the steatosis-inflammation-fibrosis score (SAF score). All **1**  Supplementary Information 2
Genes (52): DNAJC22 FTO MTARC1 IL1RN ANPEP TM4SF1 GPT EFHD1 SERPINA1 PNPLA3 ABCB11 TRPS1 HKDC1 FLT1 FADS2 PPARG HSD17B13 SLC2A2 GPAM UHRF2 RORA NYNRIN ABO TM6SF2 ABCB4 PCCB APOL3 CCDC18 CRIM1 MTTP MAFB CHEK2 EPHA2 KLF10 PANX1 CPS1 S1PR2 TRIM5 P2RX7 ERLIN1 AKNA APOH ITCH CD276 SHROOM3 MLXIP SLC30A10 KAT7 APOC1 TNKS CASP8 MERTK

Column: 41598_2022_16754_MOESM2_ESM.xlsx-S7-Unnamed_20
Caption: analysis. Histopathological scoring was performed by use of the steatosis-inflammation-fibrosis score (SAF score). All **1**  Supplementary Information 2
Genes (42): TM6SF2 PNPLA3 CD276 TRIM5 IL1R2 PCCB MERTK ERLIN1 CRIM1 ABCB11 DNAJC22 TRPS1 PPARG TNFSF10 OGFRL1 ANPEP MTTP MLXIP CASP8 MTARC1 PANX1 APOH HKDC1 GPT CHEK2 EPHA2 NFATC4 APOL3 SHROOM3 SLC2A2 VEGFA FLT1 EFHD1 UHRF2 MAP3K1 KLF10 TRIB1 ABCB4 IL1RN MAFB HSD17B13 GPAM
